Gene lists read by software from the paper's tables and supplementary files (Rummagene). Names were converted to human gene symbols, whatever the organism studied; row order is not kept.

Genes (12): CCL2 CCL5 CXCL10 IL10 IL13 IL17A IL2 IL4 IL5 IL6 IL7 IL9
Column: mmc1.docx-5-Cytokine
Caption: Multimedia component 1

Paper: PMC7826092
